Paper: PMC9453453
Gene lists read by software from the paper's tables and supplementary files (Rummagene). Names were converted to human gene symbols, whatever the organism studied; row order is not kept.

Column: Data_Sheet_12.XLSX-Sheet1-ID
Caption: mRNA–TF interaction network included 29 interactions involving 7 mRNAs and 23 TFs (Figure 7F; **Supplementary Table 12**)  Click here for additional data file
Genes (23): TCF3 GATA1 MYB REST HES1 RELA MYC BCL11A STAT6 MAZ CEBPE POU2F1 EIF2AK2 SP1 CREB1 TP63 CBFB NFKB1 EGR1 GATA2 SPI1 FLI1 RUNX1

Column: Data_Sheet_12.XLSX-Sheet1-Target
Caption: mRNA–TF interaction network included 29 interactions involving 7 mRNAs and 23 TFs (Figure 7F; **Supplementary Table 12**)  Click here for additional data file
Genes (7): EVPL KLF1 SYN1 CD4 GRIN1 ITGA2B GATA1

Column: Data_Sheet_11.XLSX-Sheet2-Target
Caption: genes, 27 were found to be correlated with ncRNAs. A total of 308 miRNAs (**Supplementary Table 11**)  Click here for additional data file
Genes (27): UTS2R ZFPM1 EPB42 ITGA2B SELENBP1 KLF1 SLC17A7 CD4 DMTN GRIN2D SYN1 LCE5A LCE1D SPRR2E NKX2-5 GPR153 CDK5R2 LCE1A CA1 GRIN1 CPLX2 LCE1C TMOD1 GATA1 EVPL SLC4A1 MYOD1

Column: Data_Sheet_2.XLSX-Sheet1-gene
Caption: expression profiles, and these m6A regulators were used for the subsequent analysis (Figure 2D; **Supplementary Table 2**)  Click here for additional data file
Genes (30): IGF2BP1 ZC3H13 LRPPRC HNRNPA2B1 FTO PCIF1 NXF1 IGF2BP3 ZCCHC4 YTHDF2 METTL3 YTHDF3 FMR1 IGF2BP2 EIF3A RBMX XRN1 WTAP CPSF6 CBLL1 ALKBH5 YTHDC2 YTHDC1 SETD2 NUDT21 RBM15 YTHDF1 ALKBH3 HNRNPC RBM15B

Column: Data_Sheet_1.XLSX-Sheet1-gene_symbol
Caption: (METTL3, METTL14, WTAP, VIRMA, ZC3H13, CBLL1, RBM15, RBM15B, METTL16, ZCCHC4, and PCIF1) (Figure 2A; **Supplementary Table 1**)  Click here for additional data file
Genes (42): RBM15B YTHDC1 UTS2R YTHDC2 EIF3A IGF2BP1 HNRNPA2B1 SRSF10 VIRMA CBLL1 METTL16 SETD2 METTL3 XRN1 FMR1 METTL14 IGF2BP3 NXF1 IGF2BP2 ALKBH3 YTHDF3 CPSF6 ALKBH5 YTHDF1 TRMT112 SRSF3 HNRNPC LRPPRC RBMX SLC4A1 FTO NKX2-5 NUDT21 ZCCHC4 RBM15 WTAP PCIF1 LCE1A GATA1 GRIN1 ZC3H13 YTHDF2
